Paper: PMC11477436
Source: Rummagene, which extracts columns of genes from supplementary tables. Genes are given as human symbols even where the study used another organism, and not in the table's order.

Column: ijms-25-10494.nxml-Table_2-Gene
Genes (10): MMP2, CD44, TP53, SNAI1, NANOG, GAPDH, COL1A2, VIM, CD24, CDH1
